Gene lists read by software from the paper's tables and supplementary files (Rummagene). Names were converted to human gene symbols, whatever the organism studied; row order is not kept.

Genes (10): F5, CYP2C19, SLCO1B1, VKORC1, CYP2D6, CYP3A4, CYP2C9, CYP2B6, TPMT, UGT1A1
Column: Table1.DOCX-0-Gene
Caption: Click here for additional data file

Paper: PMC10014917
